Paper: PMC7926954
Source: Rummagene, which extracts columns of genes from supplementary tables. Genes are given as human symbols even where the study used another organism, and not in the table's order.

Column: ijerph-18-02197.nxml--Gene_Protein
Caption: for hematopoietic cancer subtype classification, which were derived from the autoencoder, are shown in **Table 2**  Top 20 gene/protein bio-markers produced by AE and Shapley Additive exPlanations (SHAP)RNF130BCAR1BHLHA15HID1HCSTTENT5CC11orf80ZNF215SLC39A14FESFKBP11C11orf24CLEC5ARPL3P13TPD52C11orf21POU2AF1MYO1CSIX5SLC25A4
Genes (19): BCAR1, BHLHA15, C11orf21, C11orf24, CLEC5A, FES, FKBP11, HCST, HID1, MYO1C, POU2AF1, RNF130, SIX5, SLC25A4, SLC39A14, TENT5C, TOP6BL, TPD52, ZNF215
